Paper: PMC11890779
Gene lists read by software from the paper's tables and supplementary files (Rummagene). Names were converted to human gene symbols, whatever the organism studied; row order is not kept.

Column: 41467_2025_57299_MOESM10_ESM.xlsx-Fig_4F-Unnamed_0
Genes (5): ALDH1L2, GTPBP3, MTFMT, MTHFD2, SHMT2
